Paper: PMC10578719
Source: Rummagene, which extracts columns of genes from supplementary tables. Genes are given as human symbols even where the study used another organism, and not in the table's order.

Column: medi-102-e35534.nxml--Predictor_variable
Caption: had a good predictive ability for SGs injury in pSS, as shown in Table **2**  ROC curve in verification setsCMPK2IFI44LCXCL9IFIT1SELLCombined 5 genes
Genes (5): CMPK2 CXCL9 IFI44L IFIT1 SELL

Column: medi-102-e35534-s001.docx-0-Up_down-regulated_genes
Genes (6): CMPK2 CXCL9 IFI44L IFIT1 SELL USP9Y
